Paper: PMC11798696
Gene lists read by software from the paper's tables and supplementary files (Rummagene). Names were converted to human gene symbols, whatever the organism studied; row order is not kept.

Column: v1.xml-Table_2-GeneSymbol
Genes (43): KRT4 KRT1 KRT6B KRT19 KRT86 KRT17 KRT35 KRT85 KRT76 KRT13 KRT12 KRTAP11-1 KRT16 KRT2 KRTAP3-3 KRT24 KRT28 KRT78 KRT8 KRT36 KRT7 KRT18 KRT80 KRT6A KRT9 KRT6C KRT74 KRT14 KRT83 KRT5 KRT84 KRT33B KRT81 KRT75 KRT31 KRT34 KRT77 KRT32 KRT72 KRT3 KRT15 KRT10 KRT73

Column: v1.xml-Table_3-GeneSymbol
Genes (8): DSG1 CTHRC1 ALB DCD UBC DSP HRNR S100A8
